Source: Rummagene, which extracts columns of genes from supplementary tables. Genes are given as human symbols even where the study used another organism, and not in the table's order.

Genes (11): ARHGAP11B, AUTS2, CNTNAP2, DYRK1A, FOXP1, FOXP2, MEF2A, MEF2C, NPAS3, NRG3, SRGAP2
Column: msy143.nxml--Gene_names_and_Classification_Categories
Caption: humans and chimpanzees: FOXP2, CNTNAP2, SRGAP2, ARHGAP11B, NPAS3, MEF2A, AUTS2, DYRK1A, NRG3, FOXP1, MEF2C (**table 4;**)  Examples of Genes Tagged by TE Transcripts in Human DLPFC with Already Established Neurodevelopmental Functions and Documented Genetic/Genomic/Epigenetic Alterations of Potential Functional Significance in the Human Lineage After the Divergence of Humans and ChimpanzeesFOXP2CNTNAP2SRGAP2ARHGAP11BNPAS3MEF2AAUTS2DYRK1ANRG3FOXP1MEF2C

Paper: PMC6188555
